Paper: PMC7554620
Source: Rummagene, which extracts columns of genes from supplementary tables. Genes are given as human symbols even where the study used another organism, and not in the table's order.

Column: fcell-08-560117.nxml--HDAC
Caption: many studies that identified a relationship between HDACs and miRNA in pathogenesis of OA (**Table 1**)  The relationship between HDACs and miRNAs in OAHDAC2/8HDAC2HDAC3HDAC4Matn3 and TIMP2HDAC7
Genes (5): HDAC3, HDAC7, HDAC8, HDAC4, HDAC2
